Paper: PMC9556971
Gene lists read by software from the paper's tables and supplementary files (Rummagene). Names were converted to human gene symbols, whatever the organism studied; row order is not kept.

Column: fimmu-13-967972.nxml--Cytokine
Caption: secreted were considerably higher compared with the levels reported for healthy individuals (20) ( **Table 1**)  Serum cytokines levels of the patient with panuveitis at the time of onsetPDGF-BBIL-1βIL-1raIL-2IL-4IL-5IL-6IL-7IL-8IL-9IL-10IL-12IL-13IL-15IL-17AEotaxinbFGFG-CSFGM-CSFIFN-γIP-10MCP-1MIP-1αMIP-1βRANTESTNFαVEGF-A
Genes (14): CCL2, CCL5, CXCL10, IL10, IL13, IL15, IL17A, IL1RN, IL2, IL4, IL5, IL6, IL7, IL9
